Gene lists read by software from the paper's tables and supplementary files (Rummagene). Names were converted to human gene symbols, whatever the organism studied; row order is not kept.

Genes (6): NR4A1, PPARG, RARA, RXRA, THRA, VDR
Column: v1.xml-Table_1-SystematicName

Paper: PMC4496269
